Paper: PMC10824666
Source: Rummagene, which extracts columns of genes from supplementary tables. Genes are given as human symbols even where the study used another organism, and not in the table's order.

Column: 43018_2023_699_MOESM2_ESM.xls-Suppl_Table_S4-AM-1882_AUC_vs_Gene_Expression_PRISM_Breast_and_Ovarian_Cancer_Cell_lines_n_58
Genes (400): TM4SF1, USP25, TBL3, UBE2L6, ANKRD33B, DENND3, LZTFL1, BTG3, SAAL1, SH3KBP1, SSC4D, DDX10, B4GALT5, BNC2, KYAT3, MCTP1, FHL1, SPAG17, PNLIPRP1, ANXA11, JRKL, STAT5A, MAP3K7CL, BRI3, AGMAT, SLC5A4, DFFA, MED30, LYRM4, TMSB15B, SPATS2L, KIAA1549L, SLC18B1, SERPINB8, CIMIP2C, LINGO2, SPANXD, DYNC2H1, TARS1, NRG1, SP100, TVP23C-CDRT4, OXTR, NABP1, RAC2, POP4, SAMD4A, CPA5, AKAP4, SSC5D, SLC16A7, CCN1, CYTH3, CCDC9B, CDH18, DYDC2, KCTD8, OTX2, PHLDB2, OR1M1, THEMIS2, HEG1, CENPVL3, POU4F1, TSPAN19, RAB11FIP2, BCL11A, OR2T33, PSAP, NMT2, LYN, PTTG1, RWDD2B, C4orf54, ANXA2, TTC33, ETS1, B9D1, OR2L13, OTOF, FOXF2, PLAU, HOXA5, RGS20, EID2B, CAV2, MOV10L1, CCDC169, KCNA4, ALG8, FAM131C, RFT1, TRIM38, PDYN, LRRC3B, SCN4A, LPIN1, SHISA5, DENND2A, SLC16A1, PLS3, B3GNT5, IGF2BP3, GPR156, ADAM21, PLAC1, MLC1, CAV1, PLTP, PSMB8, TVP23C, SLC35F2, POPDC3, SH3RF2, ANKRD62, TNNI1, GLIS3, FXYD5, ELOVL6, FSCN1, NKX6-1, ADGRE1, AMOTL2, COX8C, IFIT1B, TOX, AFAP1, CENPVL2, VCL, ACSL4, ADAM9, PLA2G4A, ADPRM, KCNS1, MAP2K3, LGALS14, SKP2, RGMB, HTATIP2, PLAUR, IL1RAP, CXCL3, TRIO, DAW1, FAT2, IL18R1, EXT1, SPX, GRXCR2, KCNJ8, OSMR, ZNHIT6, GABARAPL1, CRIM1, APLN, PF4, ZBP1, OR7G2, GBP1, NRG2, CFAP251, OR7G3, EGFR, CACNA2D3, NCS1, CARD6, GAS1, P3H2, FAM171A1, APLF, IL12RB1, CASP4, YBX3, TCP11X2, PTGR1, DRC11, TBC1D1, CADPS, WLS, HSPBAP1, KHDC1, BBX, DST, OR2T8, HPF1, DMRTA2, UBE2E3, CDK6, IL32, PNMA8A, WT1, PLSCR1, ANTXR1, PAX6, SPMAP2L, PLAGL1, CD74, LRMDA, UGCG, ANO5, LRRC32, CCDC80, NKX2-8, LRRC8D, GPX8, TBPL1, MAOA, WDR70, ZC3H12C, IFTAP, KYAT1, TOX2, SMIM10, C5orf34, FOSL1, FJX1, BMAL2, CTSS, HLA-E, LRRIQ1, DNAH6, MAP7D3, FST, NPHP1, KCNJ15, TMEM42, PPA1, EPHA2, SLC4A7, CLNS1A, FLG2, DTX3L, C2CD3, CCT8, COL4A5, GDAP1L1, SOCS3, CCN2, NLRP1, HMGN4, KIRREL1, LCE5A, EBNA1BP2, CRYBG3, RAB32, STAC, PRKAA1, TNS3, ADH7, DCUN1D5, AJUBA, RAB7B, PARP14, OTULINL, GALNT14, ODF2L, PAK1, C19orf12, PLSCR3, HRNR, ANXA1, ANK2, TAS2R60, ZCCHC18, TGFB2, CYTL1, MICU3, ANKH, KLHL40, RBMXL1, RHOBTB1, HOXA4, CSTF3, SSUH2, SPEG, SLCO4C1, AFP, UPP1, CCDC71L, HRK, HMGA1, RACK1, ST6GALNAC3, PPME1, KIF9, TRIP13, PUM3, NPR1, CTSC, HIGD2B, HKDC1, CGB1, KLHL29, TRANK1, TMEM235, RELB, RSF1, ZNF462, PSKH2, AKIRIN2, PSMG4, COX7B2, SLFN12, KLHL5, FBXL2, PIK3CD, ACOT9, LRRC8C, GSX2, ALDH1L2, TRIM44, RAB40A, FAM229B, GPR63, BICD1, P2RX5, COTL1, GTPBP8, THSD1, CD44, HRH1, PGM2L1, PAAF1, GNG12, CLDN1, PAK5, PABIR3, INTS4, NTNG1, FBL, RAI14, PLCL2, ARHGEF28, HOXA2, BAG2, SOX1, IFT57, RPL37, ADAM23, FOXG1, ERG, AKAP14, PROCR, CDC42EP3, PRKAG2, NXN, KDM4D, KCTD12, URI1, VAMP3, ARSI, MYO10, PXDC1, FHAD1, RHD, EXOSC7, ICAM1, ZDBF2, ARHGAP23, SLITRK5, MSN, GUCA2B, MSR1, MAP4, TSPAN7, CPZ, TRIP10, SLITRK2, UROD, MAN2A1, PCOLCE2, MLF1, FOXL2, SIK2, TIAM2, CLCNKB, FAR2, GNLY, AADACL2, DIAPH2, VIT, RELT, NKX2-1, EYA4, CAMK4, EFHD2, DNAJC24, FAM181A, TAF1D, OR6K2, DEMA1, IGF2BP2, WNT5A, SAMD9, PIWIL2, HYDIN, HOXA3, ODAD2, SLFN5, TRIM6

Column: 43018_2023_699_MOESM2_ESM.xls-Suppl_Table_S4-AM-1882_AUC_vs_Gene_Expression_PRISM_Breast_and_Ovarian_Cancer_Cell_lines_n_58_1
Genes (399): ABCG1, PLA2G6, SBK1, CD2BP2, TOB1, PPP4C, ETFA, PI4KA, KIFC2, STOML1, TNRC6C, HLF, KCTD13, TARS3, ASPSCR1, ANKHD1-EIF4EBP3, MANEAL, MUC1, UBTF, SYCE3, H4C4, CITED1, ARHGAP8, SRPK3, PATZ1, HSD17B1, NAP1L4, SRMS, ORMDL2, ASCL2, LRRC28, CLK2, CHKB, C1orf35, YY1AP1, SELENOS, SMN2, KSR2, TET3, DDX23, SYP, GRIN2C, ABCC11, FAM219B, CIRBP, ELAPOR1, AEN, ZFAND6, CAMK2B, COMMD4, RHBG, TMEM191C, ASIC3, OLFM1, UBE2Q2, TIGD3, CCDC183, RNF223, ATP2A3, GP1BB, RPS19BP1, RPS6KL1, PLA2G4F, TFF1, PCP4, GSE1, TOM1, NFATC2IP, PRR15L, TM2D3, C7orf25, TIMELESS, AP3S2, MRPL27, MRPL53, METTL9, GRM4, RUNDC1, SCGB1D2, CENPX, SAYSD1, EFNA2, KLHL25, ERI2, MNX1, CACNA2D2, TFF3, MGRN1, IL9R, HEXD, SLC1A4, PRODH, BCAS1, FAM222A, LYSET, RIMKLA, CYFIP2, RABEP2, PHOSPHO1, SPOP, RHOB, AKR7A3, ZNF764, ARF6, H2AC18, GRIN1, UAP1L1, ZSWIM5, PGAP6, FA2H, SLC25A39, APOBR, FEM1B, SEC11C, ZNF217, GUK1, MRPL57, EDA2R, VMAC, FGF22, SEPHS2, ZBTB7C, C2CD4C, HEXIM2, PRR22, MESD, MTSS1, RNF40, RNF43, RNF224, DISP3, TMEM183A, NUDT4B, ZNF575, SFSWAP, KDM7A, WDR20, MSTO1, APPBP2, F7, PXMP2, FAM234B, MORF4L1, ASTN2, HHAT, TMEM106C, ATP6V1G1, CIPC, PPM1D, NDUFB11, PAFAH1B3, C18orf32, SLC24A3, NPTN, FBXL22, GAMT, SLC40A1, POLDIP3, REEP1, KCNG2, SMDT1, SCUBE2, PNPLA7, MRPL46, GNPTG, COG2, MARK3, THAP7, HES6, MAN2A2, NKAIN1, BAIAP3, CPT1A, PRRT1B, CHMP4A, IRX5, PAGR1, CCDC121, FAM120AOS, LTAP1, RNF103, GABRD, FBXO22, CFAP99, GSKIP, YJU2, SPTBN4, GPR160, MAZ, LNX2, DGCR6L, TNFRSF10C, RAB5C, ARL6IP1, TIRAP, SS18, H3C4, MTHFS, PRR5-ARHGAP8, ATP9B, NAA60, PHLDB3, MAU2, MUSTN1, ZNF774, FSAF1, SGSM3, SPDYE6, CCDC159, PPP1R13B, THUMPD1, PDIK1L, ABCC5, SETD3, RAB15, LRRC26, FCSK, LRRC46, EIF3CL, DDX51, UBL3, NCAPH2, DGCR6, PSEN2, CNNM3, TMEM63B, METTL25, ZBTB42, GRAMD4, LAT, RHOH, PER2, ZNF652, PDIA2, SNRNP25, WDR73, FBRS, H2AC16, MACO1, MYO1A, MDM2, USH1G, ENSA, FREM2, BRD1, MACROH2A1, MUCL1, PRR14, MRPS11, OSBPL5, ZNF48, CXCR4, DCXR, IZUMO4, SLC66A1, RAB6C, DCTN5, TMEM191B, IMP3, HERC3, PHKG2, TMEM145, ZNF653, ZNF592, NXPH3, POLG, BRF1, LCMT1, CDKN1A, MAGIX, C2orf72, ALG12, INKA2, MRTFB, RAMAC, C15orf40, TTC39A, CLN6, DOK3, ULK1, ULK3, ANXA9, CCDC137, CACNA1H, SLC16A8, EME2, BLVRA, SCYL3, POF1B, REEP6, HIRIP3, TAOK2, ATP13A1, DECR2, SCAMP2, CRAMP1, ARRDC1, IL17D, H2AC20, HIVEP3, FGD5, UBR7, BRSK2, EPHA10, TMEM150C, COL20A1, C5AR2, ZNF688, ST20-MTHFS, NPIPB3, CISH, RETREG3, KRTCAP3, LARGE1, ZNF689, RABIF, CLK3, ANKRD23, GGA1, VWA5B2, ANKHD1, CYSRT1, MYB, CEBPA, IDH2, NR2C2AP, SDR16C5, KANSL2, MAPK8IP2, SGF29, HS6ST3, SLC35B1, STARD10, ZNF79, BNIPL, GNG13, SPATC1, DEGS2, ABAT, TMEM86A, NPIPA1, AKT1, PYM1, HID1, CFAP92, TMEM121B, HMGCS2, TRIAP1, KDM4B, C20orf204, PPP4R3A, RET, PMVK, PPP1R9B, LINS1, ARHGDIG, SEMA3G, HRH3, SFXN5, ACER2, KDM8, UNC45A, ZNF821, NUDT16L1, FSTL4, TBX6, EFR3B, CRYL1, ALDH4A1, MICU2, WHAMM, SPRYD4, COLQ, SGK3, COBL, SLC4A8, CDIPT, GJD3, PRRT2, CPT1B, KCNJ11, POLE, FBP1, ZNF41, ABCC8, PHF21B, ZNF641, ZNF24, PPCDC, JMJD7-PLA2G4B, NSF, THTPA, TMEM229B, CCDC170, SLC39A6, INPP5D, NFATC1, HDDC3, SP2

Column: 43018_2023_699_MOESM14_ESM.xls-Extended_data_Fig_3a-Kinome_Profiling_performed_by_Eurofins_DiscoverX
Genes (67): DAPK1, PLK4, TAOK2, MAPK1, PRKAA1, TNIK, CDK18, EPHB3, FGFR1, MAPK10, NEK4, TBK1, MAP2K5, CAMK4, LIMK1, MAP4K1, MAP3K19, STK32B, CDK2, CDK4, GSK3B, BMPR1A, MAPK4, OXSR1, WEE1, MAP3K9, TEK, EIF2AK2, CDK8, TGFBR2, EPHA2, SRC, NTRK1, STK3, PDGFRB, ALK, RPS6KA5, LYN, HIPK1, DMPK, PRKG1, MAP2K3, GRK1, DDR1, JAK2, EGFR, CAMK2D, MAPKAPK2, LCK, KDR, BTK, NEK6, ERN1, INSR, MAP3K20, CLK4, CHEK1, PKD2, TGFBR1, PIM1, TSSK1B, MARK1, GAK, FLT3, RPS6KB1, MAP3K1, MAP4K4
